Paper: PMC5432319
Gene lists read by software from the paper's tables and supplementary files (Rummagene). Names were converted to human gene symbols, whatever the organism studied; row order is not kept.

Column: oncotarget-08-27075-s002.docx-0-Gene_symbol
Caption: analyzed to determine the statistically significant genes differentially expressed in the presence of FUCA-1. **Supplementary Table 1**
Genes (54): PRKCZ, ADAMTS5, ARHGEF9, WNT5B, SLITRK4, DKK3, FUT4, ARHGEF40, RTKN2, ARHGEF37, AXIN2, PLK2, RHOT1, CCNF, ADAMTS1, NRARP, DIRAS1, VEGFA, RAPGEF6, GRAP, SMO, THRA, MAP3K14, RAPGEF3, ADAMTSL1, IGFBPL1, RASAL3, ARHGEF35, HHIP, ADAM19, AURKA, ARHGEF5, CCNB1, WNT7A, ARMCX4, PLK1, TRIO, KIT, PLAAT1, EREG, GRB10, MYBL2, HRAS, SFRP1, CXCR4, INSR, RASD1, FGD2, PRKACB, CITED1, NGEF, FZD2, FGFR3, CTNNBIP1
